Source: Rummagene, which extracts columns of genes from supplementary tables. Genes are given as human symbols even where the study used another organism, and not in the table's order.

Genes (6): ACKR2 CENPX DIO2 DIO3 MAB21L3 UBA7
Column: e-73-01563.nxml--Unnamed_0
Caption: compared with analogues found in the Cambridge Structural Database (CSD; Groom et al., 2016 **▸**)  Averages of selected bond lengths (as represented in Fig. 3 ▸) obtained by searching the CSD for compounds analogous to 1 and 2D1D2D3D4D5D6D7D8D9

Paper: PMC5730319
